Paper: PMC13754783 (part 2 of 4)
Source: Rummagene, which extracts columns of genes from supplementary tables. Genes are given as human symbols even where the study used another organism, and not in the table's order.

Column: 41514_2026_388_MOESM3_ESM.xlsx-HEALTHY_IR_24h_vs_HEALTHY_CTL-Unnamed_0
Genes (861): TRPS1, IGF1, SPSB1, MSH2, ADAMTS3, PIM1, RARRES1, STOM, CGAS, CEP250, CORO7, TIMELESS, SULF1, TLCD3A, POLE, RFWD3, DGKA, ZNF367, PTRH1, PDLIM3, NRM, MAZ, RAB31, MLF1, NDUFAF1, CDCA2, CABLES1, RDH5, MEF2C, MROH1, PTGIS, CD1D, MAST4, CEP295, PMVK, COL5A3, EML2, BLM, PIGA, SPDL1, COL21A1, ARID5A, ZNF469, REEP4, MIGA1, NDC1, LYPLAL1, RPIA, CRYZ, EZH2, EVL, CEP78, TACC3, MCM3, RELT, MAMDC2, HS3ST3B1, CDC7, RTN2, PKD2, TRAPPC6A, RGL1, P4HA3, KCTD15, NCAPD3, LIMD2, ANKDD1A, UHRF1, TOB1, IFTAP, RIMS4, HAUS2, TAF7L, RAB27A, SGO2, TMEM268, SUGCT, RFC3, HELLS, SENP1, SEMA4F, CCDC138, POFUT4, DNA2, TEDC2, BCL2, MRPL52, PDS5B, TICRR, CMTM3, TOE1, CENPA, OLFML2B, RBMX, XIRP1, VEGFD, ANKRD10, TOR3A, RRM2B, GHR, NR2F1, AURKB, NCAPG, ZNF337, PPP1R3E, MTBP, HROB, MIS18A, DNAJC9, MCM2, RFC4, TPX2, RUMY2, CDR2, TCF7, DYRK2, PFKFB3, KLHDC1, NASP, VPS33B, E2F1, SACS, SF3A2, HAUS3, PHF19, CBFB, FHL3, TMEM51, FDXR, TRIAP1, NAALAD2, UNG, ISOC1, FAM111A, ARHGAP19, PIN1, RAD54L, NDE1, PLK4, SELENOW, GUCY1B1, CXCL16, MTLN, MAN1A1, PARP3, KYAT1, GINS3, POMK, POLE2, P2RY1, EPG5, HGF, IMPA2, TP53I11, IL1R1, TRIB1, KIFC1, NUP85, GAS2L3, DHRS1, MED30, PCSK5, SESN1, KCNE5, CTDSP1, PELI1, MT1G, BEND3, POLA2, PITPNM2, NIPSNAP3A, CDKN2C, CACNA1G, EDA2R, KCNAB3, ANO4, KLF10, KIF20A, NCAPD2, TENT4A, DCAF15, BRIP1, DCUN1D2, CBLB, ZNF551, HSPA4L, PLAAT4, CCDC148, PLXNC1, MIS12, TRIM59, DNMT1, NXT1, MEX3D, ERRFI1, SYTL5, ASTN2, SH3PXD2B, FGF10, ZDHHC13, LMO4, NDUFAF8, ANP32E, DBF4B, GPD1L, BBC3, NCAPH2, COX17, GPER1, APOBEC3C, FBXO44, ZNF93, ARID3B, PPM1J, TMEM201, PCDHGA7, USP37, ZNF850, PAQR8, RRS1, STAG1, DAXX, ZNF717, H1-10, NEMP2, PARP10, EAF2, KRTAP4-12, TMEM192, SMC1A, POLD3, PHF13, SCRIB, TNFSF18, FANCC, MGARP, CALCOCO1, DUSP16, TIGD7, FAS, SLC9A7, ZNF425, C1QTNF5, ANKHD1-EIF4EBP3, LYNX1-SLURP2, PIWIL4, CDC25A, MSH6, PAXIP1, PASK, STIL, OSTN, THSD1, RCOR2, LRFN5, DAGLB, IDH2, TP53INP1, VMAC, SCML2, ADAMTS19, SLC25A4, CREB5, CCNE2, PEX10, GABPB1, BACH2, RGS3, CDCA8, NUP35, RMI1, DIPK2A, ABHD2, ETS2, DCLK2, DTD2, HSPA2, LMNB1, TSPAN12, ZMAT3, BRCA1, APBB3, ZSCAN22, SLC25A40, DACH1, HAGH, SAMD1, NCAPH, MELK, SLC60A1, HCFC1R1, CCNA1, PRR5L, TBC1D2B, SSRP1, OIP5, CEP290, TOPBP1, S1PR3, HILPDA, GDF5, ASF1B, TMEM25, MET, SLC26A6, TOP3A, ALKBH6, SAMD12, ALDOC, SGK1, FMO2, SCRN3, CCDC167, KREMEN1, STAT5A, SLC16A12, CELSR3, DLL1, IER5, LMNB2, LRRC8C, ARHGEF40, CASP7, POLR1E, NEMP1, SIAH2, TNFSF15, KAZALD1, MCM8, ACER2, BUD13, CMKLR2, ABCA12, PTBP1, UBE2C, SRRT, GPRIN1, CDK2, ERCC6L, HBEGF, AP1S3, FRMD8, ESPL1, KCNE4, DTL, DNAJB5, AKR1C1, TNFAIP6, DENND6A, VAT1L, AUNIP, EMP2, RCC1, DYRK3, SPIN4, MYBL2, TONSL, SLFN11, ST3GAL1, COBLL1, CEP95, EGR1, CCNE1, LSM2, CDCA5, CDT1, FAM13C, GEN1, TM7SF3, HJURP, FGFR4, FADS3, ANG, FBXO5, ZNF473, NIPAL4, ZNF100, GMNN, NUAK2, WDR90, MMS22L, ZFTA, CPM, MMP24, NDC80, ADPRH, RUMY4, KIF11, AREG, TLNRD1, STON1, CDCA4, CCDC51, PLXNB2, DONSON, HECTD2, PHPT1, GINS2, FGF11, USP1, VPS13C, PLXDC2, RNASE4, POLD1, CEP83, SKA1, ZFP36L1, ANKRD34A, NPHP4, STK38L, AK1, DOCK5, CYB5R1, VWCE, ZCCHC18, GFPT2, INCENP, TSHZ3, ADGRB2, HMGB2, IL33, CH25H, RAB38, SAPCD2, ZNF79, CNIH2, NEIL3, SLITRK6, CENPQ, RNF157, RACGAP1, ZNF519, LAT, ARL6IP6, RFC5, LNP1, PSRC1, HIVEP1, GAL3ST4, CES3, CTCF, ZNF530, LRRC8B, CCSAP, HIVEP3, KRT17, H2BC5, ZNF492, IL11, LIN9, ITGA6, GXYLT2, BUB1B, OSBPL3, PAPLN, ALOXE3, RAD51, CEP44, CRTC3, TRAIP, NCEH1, GANC, PLK1, FAM135A, HASPIN, FBXO32, LY96, RELL1, FGF18, NR2C2AP, ZWINT, IL16, SEC11C, PHLDA3, FBXO4, CHAF1A, SERPINB7, ARG2, IVNS1ABP, KIF4A, ARHGAP28, SMAD1, SYNPO2L, SOX4, TMEM100, COL24A1, HLX, VASH2, XRCC3, MYBPH, ATAD5, TEDC1, ORMDL2, UQCC5, DBF4, KLLN, KIF18B, SLBP, IRAK1BP1, SLC19A2, HAUS8, RBBP8, CCN4, SGO1, INO80B, SPATA18, PIF1, BCL2L12, CTDSPL2, DNAAF4, TOM1L2, B3GLCT, PELI2, TRA2B, JADE1, COL4A6, RFC2, PSTPIP2, NDUFS6, MCMBP, ATOSA, CCDC102B, MCM4, CSRNP1, NADSYN1, MSC, RAD51AP1, PTGS2, KIF15, CD82, JPH3, ATXN7L2, HOMER1, MT-ATP8, RECQL4, EIF2AK3, ITGB8, AAMDC, OSMR, ARHGAP32, FIGNL1, GINS1, AQP3, LEF1, ODF2, KIF2C, HMGB3, FAM111B, ZBTB14, DEPDC1B, SIMC1, ZIK1, UBE2S, SIRPA, SLC40A1, NPC1L1, CEND1, NR4A2, CDCA7L, BORCS8, RETSAT, HMGN2, BCL2L1, MYO5A, CEP135, FANCA, RPS6KA3, CPA4, PREPL, ARVCF, NUDT18, NPEPL1, PTMA, NBEAL1, PLPPR3, KCNE3, CFAP300, RGS11, CHSY3, CHAF1B, DDB2, SMIM8, HIC1, PARP1, MCM10, DACT1, DNPH1, TUBGCP3, TEX30, UBE2T, GMEB1, SETMAR, TSPAN2, CEBPD, FEN1, ZNF215, ARHGAP22, FBXO45, CD83, TGFB3, KCNG1, SNED1, NRF1, CASP2, ENTPD1, LIPE, LBR, STAR, SNRNP40, NPAS2, FUT4, NDUFS4, MDC1, ACTC1, GREB1, ZNF503, NFYA, PLCXD2, CDKN1A, C5, TMOD1, TNFRSF10C, SMC3, SPRY1, HLA-DMB, CDCA3, POLA1, NFE2L2, GPD2, ANXA9, DIRAS3, EGLN3, CDC45, MINAR1, BDKRB2, PTGR2, ATP6V1G2, NUF2, XPC, CCDC77, ARHGEF39, JUNB, MDM2, KIF23, TRIM34, HNRNPF, CCDC9B, TGFB1, MKI67, EPS8L2, NIT2, MYLIP, ADAM12, NKD2, CCNF, CDC20, TNFRSF10A, PRIM1, UNC13D, SUV39H2, SRPX, PFKFB4, EHHADH, SUV39H1, SERP2, MYO10, CAVIN4, TMIE, SCX, INKA2, DEK, CDK17, VASH1, ELOVL5, BORA, ORC1, RTKN2, FBXL2, SASS6, MCM7, KLF11, EFHC2, ADAMTSL4, NUP160, DUT, SMC4, SLC1A3, YEATS4, NCOA5, CCBE1, TLE3, RCC2, LSM11, CES2, LAMB1, UBR7, TEAD2, DOCK10, ATAD2, PDGFRA, TNC, WEE1, SDSL, EPPK1, CPAP, WDR76, RIBC2, ROBO4, CCNA2, EXO1, PKNOX1, UPF3B, BARD1, RPS27L, TP53I3, GTSE1, CENPN, CENPO, RGS2, E2F2, CTC1, NRXN3, BCOR, SOCS1, RAC3, RASL12, DCLRE1B, CEP97, TIGAR, EXOSC8, ROMO1, TNFRSF10B, HERC4, ADM, TGFB2, ORC6, ELF4, DSN1, CAMK4, HAUS1, MCM6, CBX2, SLFN13, E2F8, THG1L, FIG4, PRRT2, ARHGAP33, TCEAL3, NUP62, GLIS3, RRM2, TSEN54, MTFP1, TAF5, ZNF184, RNF24, FMNL3, JAM2, CDC6, KIF24, DGKD, DISP1, CCDC90B, TMEM200B, TSPAN10, LBP, MCM5, EFNA3, NUP58, CMBL, OBI1, IRX3, GLI1, SEPHS1, MT1X, ARHGAP11A, TMEM26, BIRC5, TMPO, ASCC3, METTL13, CDCA7, TNFRSF21, LTK, SESTD1, LARGE1, MAPK7, RDH10, SLC35D1, CENPL, HMGXB4, GPX1, SH2B3, MFAP2, SPAG5, PSMG3, TCF3, BTG2, AARS2, ARL6IP1, ADGRL1, ESCO2, PRKD3, ADH1B, CISH, CYFIP2, FOS, SRD5A1, SKP2, PAQR4, PRX, MMD, RASL10B, CAPS, FBXO22, TCEANC, SMARCD1, TMEM39B, PLSCR1, DSCC1, H2AX, TCF19, FLYWCH1, CA9, PARP2, FBL, HMOX1, CNNM4, RBL1, RASSF1, THOC6, MXD3, TRIM22, NECTIN1, PIDD1, ING1, TOP2A, PLPP2, MARCKSL1, RNASEH2B, PKMYT1, EDNRB, GDF15, FANCG, GEMIN4, ZNF230, CEP85, NDUFB3, NIPAL3, ANXA1, SLC6A6, RSPO2, MVP, HLA-DMA, KIF22, SPATA33, APLN, MASTL, LRR1, NUP54

Column: 41514_2026_388_MOESM3_ESM.xlsx-HEALTHY_IR_48h_vs_HEALTHY_CTL-Unnamed_0
Genes (2452): CORO1B, TOM1L2, LRRFIP1, ADAM12, ABHD11, RAD9A, CALCOCO1, ZWINT, CDKAL1, ASMTL, CHML, CMTM3, RNF141, KMT5A, ODF2, PRR5L, TLCD3A, SLC5A6, ZNF704, PLEKHO2, TP53I3, TRIAP1, DHRS2, AMD1, SMIM14, POLA2, SFN, GPR75, ADAMTS19, PITPNB, PLCD4, ZNF614, CNOT9, SERGEF, CERT1, HBP1, NDE1, COPZ2, CENPQ, KIF11, DENND4B, UPP1, RPIA, LRTM3, RAD51AP1, RCL1, TRIM34, ARID5A, BCL2L1, PGAM5, ARHGAP19, KHDRBS3, STMN1, AIMP2, ALKAL1, XRCC1, MORN4, APOBEC3F, PBXIP1, PTGES3, TYRP1, DHX33, THBS3, RAB31, TMPO, IL11, STRBP, HEG1, POLE3, USP13, TRANK1, EDN1, MMP10, MGST2, CACHD1, TRIM25, PPP1R13L, POP1, CEP295, LRRC59, CCNA1, CHAMP1, DSP, TBC1D19, ZNF701, KLLN, SLC9A7, CCNE2, HS3ST3B1, ZNF281, SLC27A3, ERI2, FDXR, OTUD3, POMK, MELK, ZNF107, SAMD9L, ZNF630, NIPSNAP3A, TPX2, VPS13C, RNF168, ZMYND19, CDK1, S1PR5, FANCC, GREB1, RPS27L, CYB5R1, DHX58, PDSS1, ZDHHC18, NUP93, TOPBP1, TIMM8A, PKN3, GPR3, KLF5, NBEA, CTPS1, ZBTB8A, HELLS, FIG4, LSM2, CTCF, RPA2, PARPBP, S100A16, DKC1, PRDM1, ZNF200, CAT, VPS33B, LZTS3, MROH1, PMVK, MCC, ATP5IF1, ACTL6A, TIGAR, CEBPG, RTEL1, NPIPB4, PATJ, CDK2, PGPEP1, ZNF18, FAM13C, RAD51D, RFC5, DCTN1, ZNF714, SELENOW, DGKH, SMIM26, ZNF672, EDA2R, ELF4, ANXA1, NOLC1, CDC42BPG, MPLKIP, ANKRD44, MAMDC2, DNAJB2, PLEKHA4, FCRLA, POLR3K, SCRN3, RCC1, GSTM2, SLC38A5, DENND2C, SMARCD1, ECHDC2, GFPT2, FANCI, TPCN1, AGPAT5, DHRS4, CDC42EP2, HCFC1, CD46, GADD45B, UCP3, CDH2, HFE, KBTBD3, TSNAX, HDDC3, TAF5, SRF, XRCC3, CNTRL, ZMAT2, TIMM10, NR2C2AP, LYRM9, MBOAT1, TM7SF2, FAM222A, KLF11, CCDC82, PCK2, GNB1L, CARMIL2, DRC4, FOSL1, TRMT6, SLC35F2, CYRIA, OTUD4, HAUS6, FKBP5, OIP5, VEGFB, PSAT1, UBE2H, SLC60A1, LAT, ATAD3A, PHLPP1, CNTLN, CDCA4, CNN1, CAVIN4, MCM10, ITPRIP, ARMCX3, HEBP1, DTYMK, ACADSB, SULF2, MFSD2A, ZFP69, CCN1, RACGAP1, MAPK11, PITX2, RPP30, PALS2, TXNDC16, GSTK1, MOB3C, NEK8, LRRC45, SLC1A4, PCED1B, MCM7, KLHL23, PEX11G, DTD2, ZNF700, FANCM, IFT80, KIF15, SMDT1, ESPL1, SHC1, MINAR1, ANKRD53, AMIGO2, TMEM268, ABCA2, SLC12A2, COQ8B, DECR2, ZNF738, ARHGEF3, GALNT11, KLHL42, NUP107, CPA4, VASN, AARS2, NPPC, PER2, UNC13D, NPEPL1, ZIK1, SMIM10L2B, SPSB1, ACTC1, SMC6, MTF2, NUP35, VPS11, G2E3, TRIM5, ZNF443, TFDP1, DNAJC9, SGO2, SPC24, KIAA0319L, CCDC122, KNOP1, FBXO4, KIF18B, DHRS1, ING1, HNRNPH2, ZNHIT1, CHSY3, POGLUT2, BAX, TRIM59, TNFRSF14, FOXO4, ARHGEF37, LRP12, D2HGDH, PRPF4, PDS5B, NOS1AP, TCEAL8, DNAJC30, MDM2, EGF, TEDC2, SPAG5, YPEL3, KIF2C, RNF38, EXOSC2, DLX2, METTL17, B3GLCT, LMF1, ARL5B, ZNF680, FLYWCH1, DENND6A, CNOT10, ADAM19, DTL, ABCE1, CYSRT1, SMIM30, MAPRE1, SEMA4A, SPATA25, CMSS1, RGS11, CERS6, PWWP2A, TMEM25, IFI30, GMPR2, NUDCD1, SERTAD4, NTAQ1, LRWD1, SH3BGR, GRWD1, HPX, FBXO6, PTBP1, PRMT6, FABP5, RETSAT, ANKRD24, ROGDI, SLFN13, TBC1D31, GPR176, INCENP, CKS1B, TXNRD3, TKFC, FBXO2, KLF10, RRM2, NCAPG, GSN, VSIR, TEAD4, C1QTNF2, TCEA3, ZBED4, OMG, RIBC2, PLEKHG2, ZNF695, CDC45, CDK5R1, ACY1, POC5, THSD1, EML5, ASF1B, PURB, ATAD2, CCN2, TNFRSF10C, IER3, NECTIN1, WASHC2A, TMEM135, KIF22, BCL2L2, SNX2, NUP58, FAM47E, SLC7A5, FGF5, PHYHIP, SPIN2B, NPIPB5, CDCA7, AADAT, FN3K, MRPS2, IGFBP3, NRP2, TTC12, FAM110A, SCARF1, TSPAN10, BEND3, RAD51, H4C5, CENPN, UAP1, IGFBP6, MRPS33, TCAF1, FUT4, PRRG4, FAM229B, HOMER2, TSEN54, ZFTRAF1, MICALL1, SLC6A9, MAD2L2, LIPE, BIRC5, PDXP, VTI1B, FAM228B, METAP1, PASK, EML1, SIRT1, ACTR3B, TTLL3, ETV6, ICA1L, UBR7, FOSB, RFX5, SLC3A2, PRELID2, NDUFB5, COX18, ACTG1, RBM22, PIP4K2A, HEXIM1, PUS7, PCDH7, MREG, SCG2, NDUFA5, VAT1, MB21D2, ABLIM3, KIF24, NRF1, DYNC1LI2, GRPEL2, ATP6V1F, ARID1A, TMEM187, SEPHS1, TM7SF3, ARMC9, NOC4L, DBF4, EXD2, DMPK, RPGR, EML2, QSER1, PKMYT1, DNAAF8, LCOR, P2RX6, CEP126, HDHD3, RPS6KA1, FANCG, MSH2, ZNF732, SERPINI1, GPR183, SORBS1, IFT43, RSRP1, MIEN1, CES2, YEATS4, ASPA, CCDC34, SEH1L, SNRPE, HS3ST3A1, TMSB15B, SLC26A4, AGO2, GBP1, SMAGP, AASDH, GINS1, EIF4B, PRPSAP1, CDH4, PSRC1, KLF4, SLC13A3, PRR11, DCP2, ELN, SLC7A1, MAZ, LRRC25, TBCK, CDKN2C, WTIP, PRIM1, FAM227B, REL, ARMCX2, DIPK2A, POLA1, CDKN2D, FAM111A, IRF9, TTF2, NCAPH, SLC38A1, SLC2A11, VMAC, SEMA3B, NRGN, ZNF92, SLC25A25, NXT1, ZNFX1, EVC, CES4A, LFNG, ING2, UMPS, ZMAT1, CCIN, UBL3, SF1, PFN2, RFC4, PRRT3, SASS6, CHAD, PIGA, KIAA0513, RUMY2, DCLK2, PSMC3IP, BMAL2, SPAG16, TYMS, TIPE1, LYAR, MIS18BP1, DNAJC15, CCS, RTL5, LAMB2, SPIN4, WDR5, TTLL4, COX17, PSG2, SPATA33, RHBDL1, TCP11L2, NKX3-1, POLR1E, PWP2, CHST3, RRS1, PCYT2, SLC52A1, ZNF273, SLC16A4, CCT5, CSTB, FOS, RBMX, HAUS8, HLX, UQCRB, ZNF551, EPS8L2, PRKDC, FTSJ1, RRAS, RASA2, ALDH16A1, PNPLA2, IFIT3, UBA7, DCLRE1B, DNAI3, WBP11, ZCWPW2, INKA2, ZNF10, MEF2C, NIP7, SNRNP40, CBLN3, DDX18, RAVER1, FBXO45, BTN3A3, LRPAP1, ZNF486, NPAS2, PDK2, DEPDC1B, ANP32B, IPO5, EXOC6B, MIMS2, PLAAT3, MPHOSPH9, PPP1R14C, HMMR, MMS22L, DYRK1B, PRPS2, ASCC3, CASTOR1, GAS2L3, CXCL12, LITAF, OLFM2, KCNG1, NPHP4, SUV39H1, BRI3BP, DMC1, EXOSC9, CENPP, GGCT, VASH2, SIAH2, METTL13, UCHL5, KIF4A, PCGF6, RFC2, XIRP1, CORO7, ANLN, CENPH, KLHL25, SAAL1, MIS12, CHADL, PCYOX1, ALG10, NUAK2, APOL2, CYP3A7, TET3, ADGRB1, HBEGF, RUMY3, PMAIP1, TDP1, UHRF1, NUP54, ITGA5, RAD54B, ST3GAL1, ACOX2, GTPBP3, EAF2, NECAB1, DPM2, SYT15, XYLT1, ZMAT3, FAM149B1, PCMTD1, NUP160, JPT2, RAB29, TEAD3, SNRNP48, FAM89A, DNM3, IL18BP, THOC1, CKLF, KLF2, MUS81, TOE1, SUV39H2, PRKAR1B, DHX35, DGKZ, TRAPPC1, TGFB1, SERPINE1, PIGW, EME1, GMPS, GPHN, CDK6, ACER2, MAN2B2, RENBP, COX14, SLC1A7, BMPR1B, NUSAP1, ERFE, APOBEC3G, ZNF277, PAPPA, HTR1B, SLC25A42, AUH, CASP2, TMEM201, CEP41, FBXO43, PNPLA3, TXNDC17, GALNT5, NXPH3, TMEM38A, SDSL, RNF150, MXD4, DCAF15, DNAAF19, UBE2T, CSTF2, MGARP, NADSYN1, NIPAL2, SPACA9, CHEK1, CALML4, SNCAIP, RBM43, ERN1, CARD10, POMGNT1, TMEM192, GPATCH4, SMIM13, NPAS4, PREPL, MAN1C1, PIN4, AMPD3, CRH, NPM3, APLN, H2AZ2, DDO, ST6GALNAC3, BCL2L12, ATXN7L1, ARL6IP6, LACTB2, DDR2, B3GNT2, ABCA3, PRPS1, PRSS23, CBX1, CCDC51, SUGCT, OSBPL3, CCNB2, NDUFA13, PNRC2, RDM1, MYBL2, MSANTD2, HMGB3, FOXP1, LARGE1, OPRL1, OMA1, SESTD1, H2AJ, SLF1, UBFD1, CAD, CROT, MCM3, BBC3, HNRNPF, ZNF711, ESM1, MAPK8, AK1, PUS1, ALDH3B1, PAK1IP1, CDC6, SRRT, SH2B3, TCAIM, GDF5, PDF, CNIH2, CRY1, H2AC16, PIDD1, CDT1, EIF4EBP1, UBXN6, TNFRSF10A, KCNJ2, CLIP3, ATP6V1E1, DNMT1, H2BC12, CCBE1, PLEKHF1, CYB5D2, NDRG3, WDR4, STARD5, TRIP13, MCM4, FBXW7, FHL3, CCHCR1, PLXNB1, DES, LYNX1, CARF, IFRD2, SPRY2, OXLD1, HOXB4, SCRN2, PLEKHG1, NEMP2, PARP3, DSN1, DUSP2, PNPLA4, TOB1, MASTL, PLP2, RBM15, DENND6B, ZNF124, SMARCB1, MCMBP, HAGH, DAZAP1, KRT17, CISH, POFUT4, SMIM10L2A, CCDC138, BTBD19, RAB26, BEX2, GINS2, TAF4, PAXX, PLCXD1, FSCN1, UBL5, IQCC, THAP8, MYL5, POLD1, SLC29A1, RBCK1, HTRA3, ACP6, ACSF2, SFMBT1, ORC1, CMBL, SPATA24, ZNF726, KNL1, OAZ2, AURKA, VAV3, LRCH1, SCP2, RRP7A, CARD6, BRD4, CNTROB, RIOK1, GLI2, H2BC5, PCBD1, APOBEC3C, PHYKPL, SIL1, CBX5, NUP62, ABHD3, ABCD1, METTL1, FAAP100, GAL3ST4, CENPO, CEP85, FAM8A1, DNAH1, SMAD7, G6PC3, ARL13B, RCAN3, MSC, TNC, MTIF3, SYN1, PLGLB2, MSI2, APOL1, FANCD2, FBXO22, TRAIP, CDCA3, ZNF202, ECT2, IFT20, MYO15A, RNASEK, MTHFD1, IL6R, PECR, RGN, RHOQ, GALNT12, TMEM42, TUBA1C, PHLPP2, SKA3, DYNC2LI1, GPD1L, MYADM, NDC1, ATOSA, FANCE, TIMELESS, IMMP1L, ANO1, HECTD1, EZH1, TMBIM1, MAP3K12, LATS2, CEMIP2, MCM5, LOXL4, ACTA2, ATAD5, CENPW, GJC2, EFCAB11, CMTM7, CEP250, PNP, ACCS, CENPK, ZNF79, STIL, ATP10A, COL4A1, ZSCAN30, HECTD2, RPP25L, AMOTL2, LRRCC1, NCAPD2, PCCB, PABPC4L, SCML2, SLFNL1, INO80B, NMRK1, CDC25A, ESCO2, RDH10, PTPN12, FUCA1, XPC, SYT11, ETS1, KIFC1, HAUS3, BORCS7, SERHL2, SNN, PA2G4, BUD13, PRKCZ, HSD3B7, H1-5, ATP7B, ANKRA2, HACD2, ZNF385A, SRGAP3, WFIKKN2, IFT140, ADI1, GLYCTK, HNRNPD, DECR1, TMEFF1, HERC4, RNASEH2B, REXO5, HAUS5, CDCA2, SLF2, NOP53, APOLD1, GSTZ1, STX1A, RBL1, SMC2, ATRIP, GNB4, CENPL, TDG, LTA4H, RFC1, CYB5A, DMGDH, NSUN5, RAB3IP, EGR4, P4HTM, TCF4, DPF1, MVP, POLR1G, TCF3, LDB1, RNF227, JARID2, CYB5R3, POGLUT3, TSPO, FMC1, MOSPD1, SPRYD4, TOP2A, MAK16, ACYP2, ANKLE2, CORO6, ZNF100, MRTO4, NAB2, LY96, ANKRD1, ADNP2, TUBB4B, MGP, GMEB1, HMGCL, TGFB2, ASRGL1, DERL3, MYH9, TENT4A, ZNF367, FOXM1, RNF7, ZNF823, ABCB9, SHMT2, HIBADH, ANKRD36B, TRIM46, CABLES2, FOXP4, RFLNB, JADE1, APAF1, ZNF519, STAG1, EEFSEC, PON2, PBLD, ING4, CHCHD7, CDCA7L, SNRPD1, CRLF3, MALT1, ZNF492, ZNF141, SSH3, HNRNPH1, DHX34, ISG20L2, TFAP4, NXPE3, SULT1A4, MYCBPAP, GINS4, RRAD, IFIT2, BBS9, CCP110, CYP3A5, HS1BP3, UGCG, HSD17B4, FAXDC2, KLF6, LARP1B, NDUFS6, RASSF1, CNST, IFI27L2, RBBP8, DGKD, MCCC1, DONSON, IP6K2, PDLIM5, ZNF473, RAPGEF6, ARHGAP11A, NUP188, HMGN2, STARD8, KBTBD8, CLCF1, VAMP4, LMNA, CYBA, ENTPD4, FSTL3, F12, IQGAP3, EZH2, IL33, TES, ANP32E, SMCP, NOL12, PAXIP1, SESN1, GJC1, ANXA4, RHEBL1, BLVRB, RAD9B, APLP1, ARHGAP32, DHRS12, NOP16, NUDT16, DCAF8, STOM, SLC25A18, PGM2, OBI1, ARSG, KANK3, SRSF2, PHLDA3, CIT, NEK9, SCARB1, CHRNA5, CALCOCO2, ARL10, AUTS2, SUPT16H, COX7A1, DPM3, RHBDF1, TIFA, MCM2, ZNF763, E2F8, RGL1, BTG2, LAMA4, PAQR4, TSPYL2, PTMA, RAB3A, NBR1, TRPC3, PRC1, TTK, USP31, LRRC8C, SGPL1, FAM107B, SRFBP1, PARP15, WRAP53, SH3D19, CDC25B, QPRT, SPAG1, BARD1, ABCA7, TLNRD1, BBS2, NUP155, AOX1, KCNH1, ZNF554, ACER3, CDKN3, TAF4B, RTKN2, POLE2, MLYCD, RSRC1, NDOR1, MPV17, DBF4B, PARD3B, KLF7, PDLIM7, DNAI4, SLC35D1, RTL10, TMEM209, XRCC2, BEX3, H3C6, CHIC2, MAP9, CDKN1A, EIF3F, PFKM, ARL6IP5, USP20, COX7C, INTS7, PLK1, BLVRA, SPINDOC, CKMT2, MINDY1, NEURL1B, NOL11, MTFP1, CCNF, WBP1, SLC50A1, NDUFA3, ZNF138, ARID3B, TANC1, SACS, NPAT, TMEM131L, SNRPA, CASP8AP2, ZBTB9, BIRC2, NRBP2, NSMCE4A, BCAR3, SLC27A2, DOCK2, SMC4, PLXNB2, U2SURP, CREB3L2, TMEM14C, IFFO2, ZSWIM4, PCDH19, PLAGL2, PSTPIP2, PPCS, ZPLD1, PTGIR, MTURN, SERPINB7, IFFO1, RCBTB2, PRDX5, CPEB2, PPP1R15B, CPNE2, CDC20, DGKA, WWC3, PTTG1, BZW2, PIN1, TRA2B, EFCAB7, MIB2, ATL2, EEIG2, ARV1, NFYA, NREP, BUB1, TYSND1, IRAK1BP1, MYO19, SPDL1, ZNF850, TRAF2, PARP10, PAQR9, AUNIP, SLC44A3, SCUBE2, STXBP6, ACSS2, CATSPERQ, H3C10, NTPCR, ERI1, KANK4, BBS10, NDUFS4, KPNA2, SIRT3, MSH6, PTPDC1, NCOA5, HMGB2, DOCK10, BLNK, AUP1, MARCHF3, TRPC4, PHKB, PAWR, NATD1, HS3ST4, RAB23, GLI1, NUP205, PAFAH1B3, SPHK1, CENPU, SHQ1, C5, ELOVL5, ETFBKMT, TEAD2, CKS2, PNKD, VRK1, ACOT8, HIVEP3, CENPM, PTBP3, SHISA4, NOL3, GOLM2, UTP25, CMC2, CTDSPL2, CD68, PIK3C2B, KDM4D, CLDN4, ZDHHC6, PKD1L2, CCNA2, DSE, ZNF184, MYO18A, QRICH2, RASSF4, JDP2, PCDH1, RAD21, RABL2A, NIPSNAP1, ZNF300, MLF1, ZNF93, ITGB3BP, ARL6IP1, FGFR3, FBXO27, PAGR1, CLN6, TSC22D3, CASP1, MICAL2, TBCCD1, BEX4, ARHGAP31, ZYG11A, KATNBL1, ADAMTS3, RRP1, HAUS1, CHD1, COL4A2, PDCD4, MNS1, ASNS, BCL2, MTFR2, DCK, CIP2A, TENM3, SMPD4, TRMU, AHCYL2, PHF19, ELOVL2, TRAF5, DCLRE1C, ALG6, SPRY4, SEMA7A, IER2, DUS3L, NME5, PRR22, PARP1, NCAPG2, COPS6, EXOC4, NOP56, HES4, PFAS, PLEK2, TUBD1, APEX2, RNASEH2A, TMEM255B, TRADD, CBFB, PICALM, GPD2, HAS2, CDK14, ADAMTS13, CCNJL, ZNF396, GATD3, GRIPAP1, FGGY, TKT, SEPTIN9, TCF19, RPA3, KCNAB3, CDCA5, NASP, SAMD12, AFG2A, PLN, OAT, RFC3, CTF1, ANKEF1, EGR1, TPM4, JAG1, TAF7L, CHAF1B, DIAPH3, ZNF66, ALAD, EGR2, PUM3, DUSP12, ZNF670, ADD3, CCNDBP1, POLE, PLAUR, DGKI, LRRC23, POC1B-GALNT4, FUS, KIAA1328, MOAP1, NT5DC3, BIN1, ZNF749, OLFML1, KIF23, IZUMO4, YARS1, BPGM, CTSZ, RCC2, OSCP1, RCAN1, AGBL5, LDLRAD3, CDKL5, B9D1, ASAH1, SACK1G, SUMF1, ZSCAN18, AKAP12, FYCO1, MND1, GPSM2, BRCA2, FSTL4, CEP57L1, TRIB1, TCTA, CDK18, TFRC, ANKRD42, SLC43A1, PIMREG, SAMD11, NUDT18, B4GAT1, SP100, MICU3, TIE1, NEIL1, KCNAB2, MBNL1, ATP1B1, INMT, ATP6V0A2, EIF1AD, TMEM80, SLC38A11, PHPT1, ZNF724, MZT1, RPL39L, CERCAM, FBXO48, ZNF85, PTMS, FAM241A, DPCD, TCOF1, MAML1, RAD18, RTTN, ETFB, HASPIN, GEMIN5, E2F1, KIF20B, SELENOH, ZNF230, GPR19, PDE4C, ADPRH, PJVK, SYNGR2, KIF13B, CCDC150, TCEAL3, ALG10B, RELT, SACK1D, CEP44, SLC25A13, HYAL1, COQ2, PTK2B, ZNF597, DHFR, CDC42SE1, PARP2, PPP1R18, MTERF3, HMGXB4, ADIRF, RGS9, ITFG1, NUP50, FRMPD3, SLFN11, EXO5, BUB3, CRYZ, PHLDB3, GIPC3, TNFRSF12A, CEP55, AP3S2, CBLB, MRE11, SLC1A5, GCSAM, TMEM106C, MAD2L1, ZNF530, CPAP, RHNO1, SGF29, PINK1, TGFB1I1, SKIL, HAUS7, PROSER1, NUF2, LIN54, UBE2C, TACC3, DHRS3, HES1, CIMAP3, TMEM109, DAPK2, PGBD1, CSK, ORC6, GINS3, TNS1, CAMK2N2, TROAP, FLNC, RANBP1, RRM2B, HNRNPR, XNDC1N, CORO1A, AURKB, ZWILCH, SPIN3, APOBEC3B, HSBP1L1, COQ10A, RNF144B, SLX1A, FRMD8, GLIS3, PLIN4, GNAI2, CCDC71L, MTG1, CBR4, ACBD4, RCBTB1, SNCG, DUT, RMI2, CCDC106, SPRN, ANXA9, SHROOM3, RSPH3, ABCB1, PLA2G6, MCEE, SSRP1, COL2A1, NAF1, RCE1, WEE1, ZNF425, EGR3, PLEKHG3, ACAA1, RAB4B, UTP20, COA5, ZNF641, FAM237B, ETFRF1, LIG1, PIGP, WDHD1, ISCU, UCK2, H1-10, CCDC28B, HAT1, PIK3IP1, WDR90, LRFN5, POLD4, ATP6V1A, SPC25, MAP1A, POLQ, NEDD8, LACC1, PPRC1, H2AX, PDE5A, MARS2, BAZ1A, TSHZ3, ANO7, UQCC1, H1-2, KCTD5, ARVCF, CAMK4, JAG2, KBTBD2, LYPLAL1, VASP, E2F2, EPHB1, APBB3, FERMT2, ACTRT3, DNA2, KCTD14, ZNF678, TAF5L, ZNF626, LBR, SF3A2, ACD, CKAP2L, SNRPB, DEK, FADS3, ANKLE1, ZKSCAN1, CCDC90B, BDH2, TTI1, GTSE1, ZNF267, PLEKHM1, PPP2R3B, ITPRIPL1, MCM6, ABHD5, AKT3, KCTD15, SMC3, DYNLL2, YPEL2, CFAP126, HSF4, PPP2R3A, PLEKHG4B, PEBP1, SRSF3, ADAM8, SNRPN, ZNF610, ATP5MF, SIDT2, RFWD3, RRM1, MED11, PLEKHO1, DCAF4L1, GFM2, SMG9, DENND10, CCDC77, NDUFAF8, RIF1, TP53INP1, DDB2, SULT4A1, CREBRF, MKI67, MTHFR, CDC42EP1, DYRK2, CLCN3, NEMP1, YWHAH, PPFIBP2, NDC80, PELI1, INPP5A, PDE6G, ORAI3, ARID4A, BRICD5, TIMP3, POLD3, PDLIM3, PPAT, MSH5, ARHGEF39, PNPLA7, PALM3, PER3, VCAN, NCOR2, CEP78, NXPH4, IGFLR1, SST, RNF138, MYB, NCAPD3, CENPI, WDR62, SIMC1, CDC7, KLHL17, MAGI3, HAUS2, TNFRSF13C, F8, TONSL, JRK, OLFML2B, ZNF469, CCDC159, TCEAL4, HPDL, MSN, TIMM21, NOCT, PSG5, BORA, PTHLH, CASP9, STAT2, NME3, MARS1, YRDC, SNTA1, FMNL3, PEX19, SLC25A40, EHD3, SAPCD2, DUSP1, HYLS1, TAGLN3, RIDA, PPIH, GSTCD, SLFN5, APH1B, MAP3K14, LMNB1, JMY, CBL, CCDC9B, DOT1L, WBP2, WDR76, RHOBTB3, FAM161A, H2AZ1, DDX39A, PRPF38A, SLBP, TMEM87A, PFKFB2, SLC19A2, TMEM150A, ZNF667, CBX7, SLC45A1, BBS4, SCAMP1, CCDC86, FAAP24, PTCHD4, STK38L, FBXL6, MAPKAPK3, FBXO5, BLM, TEDC1, PINX1, NYAP1, GOLGA8N, RAPH1, FOXC2, NOX4, CAPS, PBK, NEDD1, SLC25A10, THAP10, NUDT15, DZIP1L, LRRC8B, CKAP2, SGSM2, LRRC8A, C2CD2, AKAP7, TGFBI, NDUFB3, KIF1C, PCYOX1L, CCSAP, NYNRIN, NID1, LIMS1, RAD54L, NR4A1, VCL, CAPN1, GLTPD2, ZNF888, GLMP, SGK1, UBE2L6, HJURP, MTAP, NT5DC1, ZSCAN22, PCLAF, ARMCX1, OSBPL6, TOMM40, SULF1, ASTN2, DSCC1, FAM111B, ZNF226, RTN2, NUP153, THOC6, ZCCHC8, THTPA, JMJD6, KCND3, CCND1, HROB, ING3, MED30, SOWAHC, RALGDS, CGAS, PCDHGC4, DGLUCY, DDIAS, B3GALT1, ARC, FAH, CLSPN, NUP43, GTF2H5, ZNF22, PHGDH, DCAF12, VGF, MAST3, TWNK, PAQR8, GABPB1, TELO2, EZR, CWF19L1, DAB1, FRMD6, NIF3L1, BUB1B, NUDT9, KIF20A, ERCC6L, GALT, SYF2, APOL3, LSM11, USP1, AGL, PRSS3, GPC1, GAMT, PLA2G12A, KLHDC1, SERPINB10, TMEM59, POC1A, ACTB, IRX3, ARG2, CEP135, MPP3, STAT6, DNASE1L1, NIPAL1, ZNF337, NHSL3, SCLT1, FIS1, SUOX, ZNF736, THAP12, ANAPC16, TPM1, ATP8A1, CHAC2, SLC43A2, KDM7A, RECQL4, GEN1, RNF4, HNRNPAB, FBF1, ANKRD33B, KLHDC9, GALNT15, LIN9, EXO1, REXO2, ANKRD34A, SPATA18, STRN, SLC25A23, SLC35F5, KNSTRN, WASHC3, FANCB, ZNF26, LCA5L, ZXDC, TUBGCP4, RUNX1, ASPM, ARHGEF40, ADCY3, SENP1, LYNX1-SLURP2, PLCE1, PPP1CC, TMSB15A, PAPLN, LCMT2, CEP83, RNF170, DUS4L-BCAP29, CNKSR2, CFAP70, DIRAS3, POP7, IDH1, NPIPB3, SLX1B, MTBP, SEMA4G, KREMEN2, ZNRF3, TMEM106B, EEA1, PLPP4, SFR1, TP53INP2, URB2, KCNE4, PPP1R15A, TFAM, PTGR2, MXD3, EMP2, CREBL2, GASK1B, ADHFE1, H3-3B, ZNF180, CHAF1A, NNAT, NICN1, GEMIN2, MCM8, NEK2, EXOSC8, PCNX2, ABTB3, USP37, PXMP2, IDNK, HOXB3, FAM43A, TSPAN31, TK1, PRRG1, ZER1, DBR1, HDAC11, MTHFD2, CCNG1, SPATA20, MEGF8, NOMO2, CEP152, DYNLT4, BNC1, AGRN, SKP2, S100PBP, ZDHHC13, EPDR1, SGSH, GPX1, ETV4, INIP, ZNF90, BLMH, SRSF1, CSRP2, REEP2, FOXD4, HIVEP2, FBXO44, TUSC2, SURF1, ALCAM, MYH10, GLRX, NIPAL4, PICK1, ZNF583, NDUFA1, ARSD, KIF18A, ASAP3, AKAP5, ZYX, PPP1R3C, PLXNB3, NOD1, CBX2, CCDC15, TECPR1, NUP88, H2AC6, CSRP1, DLGAP5, GM2A, PXDC1, LMO4, CABYR, SLC25A19, CD320, FBXL2, HIRIP3, ZNF829, UBE2S, IDUA, SPICE1, HSD17B14, CHPF, SHCBP1, RARA, ZFP69B, ADAMTS4, GPR137C, HINT3, GEMIN8, SLC27A1, CYFIP2, LPIN3, CENPF, LACTB, TCF7L1, CAMLG, TRIM2, EPPK1, CAVIN3, SAMD1, BATF3, GOLGB1, MRPL41, DEPDC1, CCPG1, NRAS, ZNF804A, LURAP1L, TMEM263, NIFK, SERINC5, GNPNAT1, QDPR, NDUFB8, FUBP1, RNASET2, RUMY4, SGIP1, TRIM17, SNAP25, MARCHF2, MANSC1, LDHD, XPO5, TMEM39B, PSMG3, TRIM22, TNFRSF10B, MIIP, HHIP, CRYZL2P-SEC16B, TRMT61A, TAF1A, ANKRD50, RUMY1, MYC, SH3BP5L, SFI1, FBLN7, TMEM134, AKR1B10, IGIP, CSRNP1, GPRIN1, GPATCH11, EBNA1BP2, ALDH3A2, POLR2L, EIF4A2, BATF2, AIG1, CIMAP1C, LMNB2, VPS41, RAB13, BOP1, TMEM232, DRAM1, NRM, RMI1, SGO1, CAPN15, HOOK2, MZF1, NIPAL3, NETO2, FKBP1B, SLC1A3, ILKAP, ID4, SERINC1, DACT1, GPN3, AMZ2, H1-4, ZNF730, TSPAN1, LRR1, ALMS1, DCBLD1, SPOCD1, TIMMDC1, CDCA8, PYROXD2, WDR54, MBD4, PLK4, DKK1, SLFN12L, AVPI1, NXN, MAPRE3, MR1, REEP4, BRPF1, TTLL12, CEP72, GRK6, HSPA4L, TENT5B, CDC25C, DCLRE1A, TIPIN, COL5A3, SKA1, APOBEC3H, TOMM34, PROSER3, RNPS1, SLCO4A1, CPEB4, CHSY1, VPS9D1, MFHAS1, ERRFI1, GSTA4, ALYREF, KNTC1, GDF15, DOLK, WIPI1, SS18L1, NINJ1, SYNE2, PPIF, TOP3A, RPA1, SHFL, LIMD2, TCEAL1, TUBGCP3, BRIP1, PRMT3, KIF14, ARHGAP33, MCUB, CHTF18, RDH5, BRCA1, MIS18A, CEP128, RADX, FEN1, CES3, HECW1, NUP85, XKR5, CLDN14, ZBTB42, CAMSAP1, ASTE1, SMC1A, TPRKB, GEMIN4, CCNB1, ATF4, SCARF2, FANCA, VAMP1, GMNN, DNAJC18, CEP97, SMCO4, VPS39, CYB561A3, EVA1A, ACAT1, WDR18, SLC36A1, SEC22B, CSAD, CRYZL1, CD274, IVNS1ABP, POLR3GL, RDH8, MAGOHB, GID4, ZNF596, HIVEP1, CNN2, TEX30, EIF5, DYNC2I2, MROH8, KRTAP4-12, MRNIP, EED, DNPH1, PBX4, ZGRF1, NPPB, DOK3, TEX101, NEIL3, TSPAN2, ADAMTSL4, CFAP300, UNC79, IVD, ZNF215, L3MBTL1, NCAPH2, ACAD11, DDX11, EDEM2, PFKFB3, FZD8, AK3, EXD3, ZNF718, ROMO1, MYO10, SQOR, SLC19A1, DNMT3B, MARCKSL1, ANGEL1, MDC1, IFRD1, MST1, MYO6, EFNB1, HGH1, CCDC148, BRME1, GAL, AAMDC, CCDC18, NRXN3, DDIT4L, DDX21, HEXIM2, ADAMTS6, HOMER1, SLC16A1, PARP9, ZNF681, UBA2, RAB27A, NSD2, FBL, TMED8, HMGB1, MEX3D, PRKCG, CENPE, APBA1, RNF126, PHYH, SRSF7, PPFIBP1, TICRR, VWCE, SPR, HIP1R, SERPINB8, VAMP5, NTRK2, ASS1, SLC4A11, NCBP3, EXOSC10, CSE1L, CENPA, FIGNL1, METTL4
